Paper: PMC9366134
Gene lists read by software from the paper's tables and supplementary files (Rummagene). Names were converted to human gene symbols, whatever the organism studied; row order is not kept.

Column: DataSheet_3.xlsx-MRI-associated_gene_symbol-294_overlapped_MRI-associated_genes_ranked_by_the_absolute_value_of_r
Caption: reads mapped. The sequencing coverage and quality statistics for each sample are summarized in **Supplementary File S2**  Click here for additional data file
Genes (233): TUBA3E, KLHL4, CDCA3, BATF2, MCM10, ADH1B, TNRC6C, PODN, FEZ1, ELN, GASK1B, MXD4, PARP3, TICRR, TONSL, SPTBN4, SHF, E2F1, KERA, NUDT10, VIPR2, MFAP4, C3orf80, PLCH2, KCTD16, PROC, NUDCD1, DACT3, FANCA, CNTN1, PSPN, TMEM232, SPATA4, CIDEA, MYO15B, NUDT11, ASPN, GFRA1, NOVA1, PCOLCE2, MYBL2, SERGEF, UMOD, LAMC1, PLPP7, NUSAP1, LRP1, FGF16, TTK, PTH1R, FETUB, SLC7A8, PCSK6, CIDEC, OMD, SORCS2, COX7A1, NEFM, LDLRAD4, PIERCE1, LRP8, PIMREG, TRARG1, EDIL3, HEPACAM, CDC20, IQGAP3, ZCCHC24, KIFC1, HASPIN, RAPGEF3, TMEM115, ANKRD30A, BIRC5, FAM43A, PLK1, LTBP4, KLK4, ZNF843, MMP11, GLYAT, NUMA1, OGN, GALNT15, CDK20, PRG4, ZFYVE28, GP2, KIF2C, SLC7A4, EHD2, DRC3, CDC45, GPC3, SEC14L2, GDF6, TNS2, TGFB1I1, FLG, CFAP46, SCN2B, RGS12, CYB5D2, MYOC, DNAH7, PRX, FOXM1, CHEK1, TRAK1, C1QTNF4, LRRC4B, GLI2, NAP1L3, BUB1B, NEFH, GLIS2, DEPDC1, ZNF396, GTF2IRD2B, PGPEP1, STIL, EMX2, THBD, RNASEL, MELK, MSRB3, LOXL1, SPEF2, EYA4, KIF13B, FHL1, CENPI, ECE2, IZUMO4, ST6GALNAC6, CYB561D2, SOWAHA, GXYLT2, HTR2B, XPA, BMPER, CDC25A, DDX17, CDCA5, BNC2, EVL, CPXM1, CAVIN1, GALNT16, IFI27, PDGFRL, RETN, TSHZ1, ADRA2A, IRS1, NXPE1, FRMD1, LEP, PCDH9, HTRA1, PHYKPL, NRG1, EFCAB12, AURKB, GRP, DMRT2, ARSL, LRRC17, SEMA3G, SHISA2, SHANK1, ST6GAL2, LRRN4CL, COL6A1, RAI2, DYNLT4, C14orf180, MUC15, ZBTB47, ADAMTS18, SLC1A7, DIAPH3, P4HTM, NME5, CLSTN2, BNIPL, TPX2, CHDH, PIGR, MAST4, CCN5, RASL11A, FAT3, ADIPOQ, HMCN1, PLAC9, HSPA12B, PKIG, GLT8D2, CENPA, EXO1, PSAT1, SP5, RBM3, TRO, NISCH, ASXL3, TRIM52, SHCBP1, POLQ, ZNF521, SLC1A5, GREB1L, SORBS1, SACK1D, COL8A2, FABP4, COL6A3, MYOZ3, SLC26A3, CAMLG, RAB6C, ACRV1, CACNA1G, MKI67, PRRG3, GTF2IRD2, BCL2, RBP4, PDE11A, SLC16A5, ADAM23, DNAAF1

Column: DataSheet_3.xlsx-MRI-associated_gene_symbol-138_screened_MRI-associated_genes_ranked_by_the_number_of_imaging-gene_pairs
Caption: reads mapped. The sequencing coverage and quality statistics for each sample are summarized in **Supplementary File S2**  Click here for additional data file
Genes (115): ZBTB47, GTF2IRD2B, SPEF2, C14orf180, CYB561D2, ADH1B, PCDH9, ZFYVE28, ADAMTS18, PDGFRL, PGPEP1, CPXM1, HTRA1, TRARG1, DMRT2, GREB1L, IZUMO4, GALNT15, NUMA1, NISCH, LRRC17, THBD, DYNLT4, AURKB, DEPDC1, PODN, LOXL1, BNC2, TMEM115, MELK, SORCS2, DRC3, HASPIN, EHD2, TNS2, RNASEL, CHEK1, FHL1, EYA4, OGN, FABP4, LRP1, P4HTM, BCL2, SACK1D, ST6GALNAC6, CDC25A, LRRN4CL, MYBL2, TSHZ1, PTH1R, NAP1L3, MFAP4, PLPP7, FOXM1, PCOLCE2, SP5, HEPACAM, CACNA1G, GLIS2, DNAH7, SCN2B, DACT3, KERA, TGFB1I1, CIDEA, TPX2, CCN5, ECE2, PLAC9, NME5, FRMD1, PLCH2, ZCCHC24, KCTD16, GTF2IRD2, STIL, CENPA, RBM3, EMX2, CENPI, GLI2, CYB5D2, E2F1, ADIPOQ, ZNF843, CAVIN1, LEP, PARP3, MKI67, CDCA3, BUB1B, FGF16, MSRB3, GASK1B, ADRA2A, C3orf80, GXYLT2, GP2, RBP4, MCM10, NOVA1, EXO1, SEC14L2, PRG4, KLHL4, COL8A2, FAT3, CIDEC, SLC1A7, PLK1, HMCN1, CFAP46, GLYAT, NEFH
